Paper: PMC9632683
Gene lists read by software from the paper's tables and supplementary files (Rummagene). Names were converted to human gene symbols, whatever the organism studied; row order is not kept.

Column: nihms-1818871.nxml--Chemokine
Caption: as well as potential role(s) in liver diseases and liver fibrosis, is presented in **Table 2**  A comprehensive table of chemokines, chemokines receptors, cellular source and targets, as well as potential role(s) in liver diseases and liver fibrosisCCR8CCR2CCR1, CCR5CCR4CCR7CCR6CXCR2CXCR1, CXCR2CXCR3CXCR4, CXCR7CXCR5CXCR6CX3CR1CXCR2, CXCR4, CXCR7
Genes (24): CCL1, CCL17, CCL19, CCL2, CCL20, CCL21, CCL22, CCL25, CCL3, CCL4, CCL5, CX3CL1, CXCL1, CXCL10, CXCL11, CXCL12, CXCL13, CXCL16, CXCL2, CXCL5, CXCL6, CXCL8, CXCL9, MIF

Column: nihms-1818871.nxml--Common_name
Genes (12): CCL17, CCL19, CCL2, CCL21, CCL25, CCL5, CXCL10, CXCL11, CXCL13, CXCL16, CXCL5, CXCL9

Column: nihms-1818871.nxml--Receptor
Genes (10): CCR2, CCR4, CCR6, CCR7, CCR8, CX3CR1, CXCR2, CXCR3, CXCR5, CXCR6
